Gene lists read by software from the paper's tables and supplementary files (Rummagene). Names were converted to human gene symbols, whatever the organism studied; row order is not kept.

Genes (31): P4HA3, WNT3, HGFAC, CCL13, TCHHL1, TGM6, RSPO4, MBL2, PLAU, SERPINA6, GDF2, LGI4, HTRA4, ADAM9, P3H1, PLXNA4, BMP5, ELFN1, CLEC4G, LTA, CLEC11A, KERA, ADAMTS19, ZP1, INS, SULF2, CRIPTO, COCH, F13B, LEP, CCL24
Column: DataSheet1.xlsx-down_matrisome_genes_TF_pert-Unnamed_7
Caption: Click here for additional data file

Genes (24): MBL2, ANGPTL7, REG1A, IL1B, FGB, EGFL6, CSF2, BRINP2, VWCE, IL2, TMPRSS15, LOXL3, CCL24, FBLN1, PAPLN, FREM1, FRAS1, SPAM1, FGG, HPX, NID2, TECTB, IL17B, CD109
Column: DataSheet1.xlsx-down_matrisome_genes_TF_pert-Unnamed_8
Caption: Click here for additional data file

Genes (22): MMP15, MSTN, FGF16, SERPINB8, LAMA5, IGFALS, EGF, MMP11, CLEC9A, CSF1, TECTA, FREM2, CCL24, CTSF, CLCF1, ADAM28, COLEC12, EMILIN2, MMP12, ADAM10, CTSC, MEP1A
Column: DataSheet1.xlsx-down_matrisome_genes_TF_pert-Unnamed_9
Caption: Click here for additional data file

Genes (17): SEMA3A, EMID1, S100A1, LAMB1, IGFBP4, PLXNA2, HMCN1, PLOD2, ADAMTSL5, CTSO, CTSE, FGL2, FGB, SEMA5B, FSTL1, P3H3, EGLN3
Column: DataSheet1.xlsx-down_matrisome_genes_TF_pert-Unnamed_10
Caption: Click here for additional data file

Genes (6): COLQ, CTSL, THBS2, C1QTNF9, DSPP, OPRPN
Column: DataSheet1.xlsx-down_matrisome_genes_TF_pert-Unnamed_11
Caption: Click here for additional data file

Genes (36): S100A16, IGFBP7, WNT11, FBN2, DCN, LTBP1, SULF1, NRG1, IL1B, VCAN, EREG, FN1, MFAP5, FBN1, SRPX2, SRGN, IL6, PRELP, EPGN, EFEMP1, SPARC, FGF4, CCN1, CCBE1, NTNG2, SERPINB3, SERPINE1, CRIM1, FBLN5, WNT5A, CPN2, S100A8, SERPINE2, LGALS1, TGFB2, OGFOD1
Column: DataSheet1.xlsx-down_matrisome_genes_TF_pert-Unnamed_12
Caption: Click here for additional data file

Genes (28): BMP15, LGALS4, CCN4, SERPINF1, PRSS2, IL6, CTSC, WNT5A, FN1, SERPINI1, PRL, COL2A1, MGP, CCL5, GDF5, EGLN2, COL15A1, FGF7, POSTN, GPC3, TNFAIP6, GREM1, FRZB, ANXA7, SMOC2, IL1B, C1QTNF3, CRLF3
Column: DataSheet1.xlsx-down_matrisome_genes_TF_pert-Unnamed_13
Caption: Click here for additional data file

Genes (23): GDF5, FGFBP1, EPYC, SFRP4, LEFTY1, ANGPT2, TNFSF10, ADAM7, FGF19, COCH, EPO, ADAM22, SEMA4B, MMP13, SEMA6A, CCL11, S100B, SEMA3A, IL7, LGALS2, LGALS8, FBN2, MMP3
Column: DataSheet1.xlsx-down_matrisome_genes_TF_pert-Unnamed_14
Caption: Click here for additional data file

Genes (11): LEFTY2, CILP, PRSS2, PDGFA, ANXA5, COL1A2, EYS, SERPINE1, IGFBP4, INHA, COL15A1
Column: DataSheet1.xlsx-up_matrisome_genes_TF_pert-Downregulated_matrisome_genes_after_longevity_TF_pertrubation
Caption: Click here for additional data file

Genes (23): AREG, DMBT1, SFRP4, XCL1, PRG3, SRPX2, CCL11, ADIPOQ, SERPINA7, LTBP2, CLEC1B, C1QTNF6, IGFBP5, IGFALS, POSTN, LEFTY2, LGALS3, TINAG, EMILIN2, TNR, C1QTNF2, IFNG, IL1A
Column: DataSheet1.xlsx-up_matrisome_genes_TF_pert-Unnamed_1
Caption: Click here for additional data file

Genes (12): FGA, CLEC4F, FGF8, CTSW, OPTC, AREG, PRSS12, MMP12, GDF15, PCOLCE2, EMILIN3, KCP
Column: DataSheet1.xlsx-up_matrisome_genes_TF_pert-Unnamed_2
Caption: Click here for additional data file

Genes (23): AREG, FAM20A, COL9A3, ANXA1, NID2, HAPLN3, IFNG, CCL3L3, IL17B, CCN2, PLXNA1, CCBE1, TGFB3, TGM2, ADAM8, ADAM9, CST7, IL4, PLG, FASLG, CSF3, SERPINB7, LGALS3
Column: DataSheet1.xlsx-up_matrisome_genes_TF_pert-Unnamed_3
Caption: Click here for additional data file

Genes (24): SEMA7A, F10, ANXA5, PLXDC1, TNFSF14, XCL1, COL10A1, PLXNC1, MUC20, IL22, S100G, MUC13, S100A6, BMP6, IL1RN, SPOCK3, ANXA1, FASLG, LGALS3, SNED1, IL7, ADAMTS4, PARM1, BTC
Column: DataSheet1.xlsx-up_matrisome_genes_TF_pert-Unnamed_4
Caption: Click here for additional data file

Genes (14): NTNG2, DPT, TGM2, EGLN2, ADAMTS15, MEGF10, FGF12, CLEC14A, ANXA11, TNFSF8, SCUBE1, ADAM7, IGFBP2, CCN4
Column: DataSheet1.xlsx-up_matrisome_genes_TF_pert-Unnamed_5
Caption: Click here for additional data file

Genes (20): MMP3, HHIP, BMP5, CCL26, MATN2, PAPPA, MMP12, CST6, LUM, SLIT2, COL4A5, HMCN1, TIMP4, CHRDL1, IL1A, INHBA, LAMC2, PRSS3, MMP1, LOXL1
Column: DataSheet1.xlsx-up_matrisome_genes_TF_pert-Unnamed_6
Caption: Click here for additional data file

Genes (17): LAMB3, ITLN1, AMBN, CELA2A, F10, LGI2, SERPINB7, SERPINA12, S100A4, VWF, IGF2, VEGFA, PCSK6, ANXA7, CHRD, GDF5, TNFSF8
Column: DataSheet1.xlsx-up_matrisome_genes_TF_pert-Unnamed_7
Caption: Click here for additional data file

Genes (21): ADIPOQ, BDNF, SNED1, EMILIN2, ELFN1, MEP1A, LTB, S100G, IL6, FGF20, EFEMP1, BRINP3, SPOCK3, ADAM18, MUC15, TNR, FGF19, EREG, SDC4, ADAMTS7, P3H1
Column: DataSheet1.xlsx-up_matrisome_genes_TF_pert-Unnamed_8
Caption: Click here for additional data file

Genes (28): CTSK, CRELD1, PCSK6, SFTPC, TGFB2, VEGFD, ANXA9, TIMP3, BMP5, NELL2, CLEC4E, TCHHL1, THBS3, TGM2, SEMA3C, TGM1, NRG4, FAM20C, CCN2, SLIT2, ANGPTL7, P3H2, ITIH5, LEP, ADIPOQ, LGI1, PDGFD, TIMP4
Column: DataSheet1.xlsx-up_matrisome_genes_TF_pert-Unnamed_9
Caption: Click here for additional data file

Genes (10): IGF1, EGFL6, SERPINB5, INSL6, LMAN1, BMP1, S100A14, OGFOD1, SERPINB1, LTA
Column: DataSheet1.xlsx-up_matrisome_genes_TF_pert-Unnamed_10
Caption: Click here for additional data file

Genes (47): MUC15, COL1A1, ECM1, CTHRC1, IGFBP3, EFEMP2, TNFSF10, HMCN1, MMP10, COL15A1, CTSB, SERPINE1, CCL5, FREM2, LAMC1, COL5A1, LAMB3, S100A3, FBN1, CCL2, IGFBP7, CSPG4, COL6A2, CXCL8, CXCL10, INHBA, LIF, PLAU, CXCL1, CXCL11, PLXNC1, WNT5A, NTN4, MMP9, ITIH5, TNFSF4, MXRA5, MATN2, COL5A3, FN1, LTBP2, CCN2, LOX, COL4A1, MMP7, HYAL4, IL6
Column: DataSheet1.xlsx-up_matrisome_genes_TF_pert-Unnamed_11
Caption: Click here for additional data file

Genes (15): INSL6, MUC16, LAMA2, CLEC5A, PRSS12, CCL28, S100A14, MMP7, BMP6, ST14, VWDE, S100P, SEMA3G, MGP, FGL1
Column: DataSheet1.xlsx-up_matrisome_genes_TF_pert-Unnamed_12
Caption: Click here for additional data file

Genes (20): DMP1, INHBB, CSF2, ADAMDEC1, LTBP3, CRIPTO, ITLN1, MMP9, CTSE, THBS1, PTN, SEMA3A, CLEC3B, COL22A1, HGFAC, WNT7B, PLXNB2, SDC3, TECTB, LGI4
Column: DataSheet1.xlsx-up_matrisome_genes_TF_pert-Unnamed_13
Caption: Click here for additional data file

Genes (16): SERPINB1, TNFSF4, ANXA10, CSF2, SEMA5A, CTF1, LGI4, IL15, SERPIND1, TLL1, INHBE, WNT5A, MATN3, IGFBP7, CTSG, FGF6
Column: DataSheet1.xlsx-up_matrisome_genes_TF_pert-Unnamed_14
Caption: Click here for additional data file

Genes (188): FCGR3B, GPT2, PA2G4, ARFGAP2, FADS3, ERCC6L2, DCAF4L1, PHLDB1, CLP1, SHISA6, DTX4, RAB18, BRAF, CFAP44, SGPL1, NTRK1, CDNF, FCGR2B, RERE, HECW2, SLK, ABCB6, INHA, ESS2, KIF21B, TKFC, CCR7, SCGB3A2, PSMB9, ATP11A, INSRR, SERPINE1, CILP, C5AR1, OGG1, DOCK5, GPR87, ZNHIT1, DMKN, ANXA5, EHMT1, FAM110B, AIM2, ANTXR2, CCDC186, MINAR1, OR8B2, TRIM31, HOPX, LRRC52, ATOSA, CAPN1, RPS4Y1, PEDS1, TFRC, CD3G, TMEM178A, EGR2, EGR1, PGR, MUS81, LEFTY2, PNPLA1, EVC2, KIAA0040, CDH12, MS4A3, TYW2, TEKT2, NNMT, OR10C1, OR4D2, VEPH1, SRSF11, OR51B6, SCN9A, MIA3, GID8, STATH, KLHDC1, CCRL2, S1PR3, METTL1, RAB40AL, ZNF45, ZNF658, CD44, EFCAB3, RNASEH1, CLIP2, CCR8, PLEKHA4, DMAC2, NELFE, ALPP, ZCCHC3, PIGR, RBM22, PAK2, NOXRED1, NRGN, NMUR2, SPIRE2, RNF38, BST2, SCNN1D, ABCA2, ANKRD36B, APOL3, EPHB6, MEST, SMIM7, TMEM184A, COL15A1, AICDA, IGFBP4, SEPHS1, SUSD4, SLC13A4, BAG2, PHLDA1, ERH, PKN3, SP6, ARHGAP39, SYT14, TM4SF20, ATP2B1, DNAJC15, ESRRA, KHDRBS3, LRRC4B, LYSET, MAPK8IP3, IL23R, PPP3R1, CIAO2B, DCHS2, BTBD18, OLFML1, ADGRG2, UGT2B17, TMEM255A, CBX8, PDXDC1, TMEM200B, IFT80, XIRP1, SLC14A2, BCL2, MS4A4A, MIOS, ZFP41, CIART, MN1, GPR19, SWI5, PIAS1, PPEF2, EYS, DUSP12, GTF3C5, EVI2B, BCL6, NKG7, CCDC142, PRSS2, NAV3, LRRN1, P3H4, RNF183, RPS11, IFIT5, KLHL11, PRB1, EMX2, ST6GALNAC1, COL1A2, YPEL4, HLA-B, PDGFA, CAPN13, MRPS31, INCENP, ZNF506, TMED6, ENSA, SAXO2
Column: DataSheet1.xlsx-up_genes_after_TF_pertrubation-All_upregulated_genes_after_TF_perturbation
Caption: Click here for additional data file

Genes (286): ADGB, MAS1, COQ5, CCK, LGMN, TBC1D1, PCK1, AIF1, FDX1, MS4A2, TJAP1, CHGA, MTA1, CDH7, EVI2B, SLC15A1, OSBPL11, RNF113A, ACSM5, ASXL1, SOX9, PRG3, FOXJ1, RPRML, KCNK2, LEPR, FOXC2, PTGDR, PLEKHA8, PCDH1, HAO1, ADCY10, MAP1S, CDIP1, GPR143, LGALS3, PPM1J, FAM81B, PDCD1, NFKBIL1, HKDC1, AREG, SFRP4, ADCY2, OR2S2, LEFTY2, TIFA, EMILIN2, POSTN, LPGAT1, RHOBTB1, PBXIP1, SRPX2, KIAA1191, UPB1, DECR2, EXOC3, CPS1, PLCL2, CPE, RNF169, IFT46, ADIPOQ, CD81, GAD2, LTBP2, RNPEPL1, LRIG2, ZMYM5, CHPF, NEUROG1, PTK7, DUOX1, BLCAP, DNAJC4, POPDC2, IL1A, ACSL5, FCER1A, SPAG8, SCGN, NXPE3, HMX3, IQCF5, APEX1, CLDN8, ZZZ3, XCL1, GSG1, ZNF652, STMN2, IL5RA, TSGA13, HCAR1, GCKR, CCNK, DCAF11, FAM3D, ADTRP, L3MBTL2, GPRC5C, RPL26, ARID1A, NOTCH2, PPL, MPPED1, PRDM6, PLPP5, LHFPL5, STOML2, FTSJ3, EFCAB11, DMKN, PCDHAC1, GPAA1, TLN1, SLC22A16, AURKC, CNIH1, IGFALS, PAGR1, HRH2, DOK5, AKR1B10, BTG4, EIF2AK3, DHRSX, DHX57, CORO1B, MCUB, MYH8, DPYD, DENND2D, PACS2, TNR, HSPA12B, SLC52A3, ACTR1B, C1QTNF2, VGF, PRSS54, CRP, NXPH1, EPX, GRID1, NEK8, NAAA, ZDBF2, GMFG, C2CD4C, NAALADL2, VRTN, SPAG17, EMC3, PDF, ADAP1, TMEM26, BEND5, SNX32, ANKRD31, ISX, CYP4X1, TINAG, SLC25A40, CCL11, RBM12B, HADH, AKAP1, ZBTB24, GPR15, LRRC52, CYB5R5, IGFBP5, OCIAD2, PTH2R, SLC26A2, KIAA0319L, TEX26, GNG8, ADNP2, DPY30, TUBB1, CEP295NL, NRL, C1QTNF6, IRGC, IDO1, SERPINA7, CLDN23, GPRC5A, NOX4, CDH15, KRTAP4-9, DRC1, SYT14, DMBT1, PRPF40B, ARL14, MKX, MOSPD1, RIIAD1, ZMYM4, ADORA3, LEPROTL1, TMED3, CLEC1B, FAM131B, SPINK4, LSM10, UMPS, ADGRG6, IFNG, PYCR2, RGS12, DBR1, RCCD1, SELE, BST1, CFHR1, LRRC66, RRAS2, ZNF25, LRRC26, BCAT1, H3C8, EPHB4, KLK6, ZNF7, POM121L2, AP1M2, GIPC2, SCP2D1, RPL17, ATOH1, TOMM40, RNF24, TMEM178A, RNF152, AIMP2, IL12RB2, CAMK1G, FKBP5, CGAS, CCDC25, RANBP3L, TOR2A, ATG101, NUTM1, TACR1, LMAN2, REXO4, TET1, TCEAL7, FURIN, UCN3, SVIL, FHL5, CCDC66, HEPH, UBXN1, LRGUK, ARF4, NAA60, FETUB, TP53RK, CCIN, SRPRB, OLIG2, CELF4, TAS2R4, PIH1D2, CCDC159, PSMB11, CERS3, ZDHHC13, KAT2B, ARHGEF28, GCSAM, DNAJC24, FECH, PNMA5, NOP16, DDB1, SHISA3, EFCAB3, ASGR2
Column: DataSheet1.xlsx-up_genes_after_TF_pertrubation-Unnamed_1
Caption: Click here for additional data file

Genes (207): PRSS54, MFSD11, SYK, PGK2, CD300LD, PGLS, STRA8, AP3B1, VIL1, TMEM120A, NTSR1, TMEM210, FGA, SPTBN4, JCHAIN, LYPD5, BEND5, EXTL3, ARHGAP22, INO80C, SYT14, CMA1, SLC5A5, ECI2, EML2, CCR8, SIGLEC9, IRGM, ECSCR, PLP2, TAS1R1, RIPK4, SRSF3, JPH1, PRR16, TRIM63, ARPC2, PRSS12, FAM117B, DDX1, DEDD, RPL3, CHMP4B, RIGI, CCDC172, HOXD9, CPLX1, LINS1, ARL5A, DISP1, CIB1, NALCN, BMS1, KCP, AK1, MROH2B, PCOLCE2, LCN8, ZNF563, FHOD3, HSPB8, TPD52L1, SEC62, FAM227B, ZIC2, ACAA2, TXNDC16, ZXDB, GID4, KAT2A, ESRP1, SDR39U1, NEK1, RPL17, NDUFB8, SIN3B, MAFG, ZNF473, ANO8, STBD1, ESYT3, ARSA, SOS1, STK32C, CACNA1S, EIF3D, BRMS1, SLC25A5, PHB2, MOGS, RPS12, NUB1, MDH1B, SEC14L5, HMGB4, CMBL, CCDC159, YPEL5, BAZ2A, CD79A, CYB561, AP4M1, LHFPL6, TMOD1, PAIP2B, SDHC, KLHL33, CTSW, ICAM5, VPREB1, OPTC, ARPP19, ABCD1, CYP1A2, MMP12, KANSL1, GDF15, PPP1CA, C9, HEMK1, ARSI, ARHGAP45, AREG, CCT8L2, PRPH, STRN3, NDOR1, EPHB4, GAK, PLA2G4E, PLCXD3, SLC43A1, TMEM218, FGF8, FLVCR2, CFAP210, TNIP1, MACC1, DENND2C, MYBBP1A, TOMM22, DNAJC5, MAST3, ADGRF1, EMILIN3, VIP, CDK5R2, ATP5MC3, FILIP1L, MS4A8, CDON, TICAM1, KIF26B, EIF4A1, CACNG3, TLR1, UTP18, GNL2, SLC15A1, DLEU7, YPEL4, ATP2A2, HS3ST3B1, RPIA, IFITM5, NPM1, POLR1D, CHMP2B, GRIP2, GRHL1, MYO16, COA7, TCF7L1, TRIM66, RPLP0, TUBB, WDR13, KDM5B, SLC2A2, RUNX2, SPATA24, MLXIPL, CLEC4F, DNAJC21, SLC35F3, PDCD1LG2, HORMAD1, ANKRD45, SLC27A2, MSL2, SMC4, CCDC25, ALPK2, ZNF516, GPR137C, NBN, NFATC3, HIGD2A, LRIG1, GRK5, CIMIP2A, VRTN, AIM2, TBR1, EPPIN-WFDC6, ZSCAN5B, CLDN8
Column: DataSheet1.xlsx-up_genes_after_TF_pertrubation-Unnamed_2
Caption: Click here for additional data file

Genes (284): RWDD1, FASLG, HASPIN, KLRC1, PSMG4, CENPH, KIF11, PDE6C, CCRL2, TGM2, EXTL3, BIK, LHFPL6, SLC15A3, KLRG1, EPAS1, ATP6V1B2, SP110, ALDH1B1, CCDC102A, SLC38A7, GABBR1, CDKN3, JAG1, ANXA1, TM6SF1, R3HDM2, CYSLTR2, CCNF, DEUP1, SPAG5, DKKL1, HLA-DRB5, ESCO2, DYNLT5, GZMA, SHCBP1, COL9A3, ASB2, ADA, DNHD1, ZSCAN20, NDC80, LRR1, CATSPER2, LNX1, STRADA, FBXO5, SGO2, JCHAIN, ATP13A5, NCAPG2, SERPINB7, MLKL, RAD51, OXGR1, EOMES, EHD1, EVC2, JOSD2, HAVCR2, MANBAL, MPST, ATP8B4, SGCE, FAM20A, LAYN, LINGO1, POPDC1, TBX21, CEBPB, PI16, SELENOT, GMNN, SNAI2, SEPTIN10, FABP5, ZCCHC17, ADGRG5, SLC25A53, LRRC4C, NIBAN2, PTPN22, RRM2, TK1, ARNT2, CASP6, KCTD12, DDIAS, CDCA8, LRP10, PIK3C3, MS4A13, UHRF1, ESPL1, NUF2, PTCH2, PPFIBP2, VSTM2L, IRF8, CMTM7, PLXNA1, CCN2, CMPK2, SCIN, KNL1, ARL5A, DEPDC1B, CCNE2, MTCL3, CKS1B, GTF2E2, ARL4A, ID2, CST7, GUCY2C, IL4, RAI2, ERMN, AREG, ADGRG6, RNF183, ARL13B, FABP4, PRPF3, KNTC1, LGALS3, ASPSCR1, DDX3Y, GPR171, HJURP, RASSF5, TAOK2, SLAMF7, PARK7, SGK1, SEPTIN3, MELK, BIRC5, SPDL1, ACTL7B, CCSER2, AURKB, CYRIB, PADI2, SOAT2, SYCE2, LY6G6D, ECT2, KCNS2, TBC1D2, KIF20A, TGFB3, CSF3, EFNA1, GPR160, TMEM278, IFITM2, PBK, GJB2, MKI67, CD5L, CCNA2, MREG, CDC20, PIWIL2, PELI2, EIF3M, ZAP70, CCR2, MYCN, ZFAND2A, CNOT11, PLK5, UBQLN2, CAGE1, IL12RB1, ZFR2, LMNB1, CASTOR1, PPP2R5A, IL17B, SGIP1, ADAM9, GAS2L3, IFNG, LYSMD3, CABLES1, NFATC1, HAPLN3, IL18RAP, PLK4, CASP1, EVX1, CABS1, ZFAND4, RNF25, NCAPG, PRDM1, CDCA5, FOXK2, IFITM3, IL17RB, ZNF710, UBE2C, SPC24, ADD2, RNF8, CYYR1, GGT1, CCNB1, SH3GLB1, EXOSC8, P4HB, PLK1, ARHGAP11A, EYA1, ABCB1, SCPEP1, B4GALNT4, TRAPPC9, CCL3L3, NKG7, CENPE, PCBD2, KIF4A, DEPDC1, MAPK13, CCKAR, HLA-DQA1, PLG, CENPI, JDP2, AAK1, RUNDC3B, MLF1, SHOC2, TENT5B, TTC21A, FNIP2, SPZ1, E2F7, ZNF646, GADD45G, NCAPH, HSPB2, RNASE4, CCR5, PRAMEF12, NID2, CCDC85B, GLRX, BUB1, LIPM, SLC2A6, ASF1B, PITPNM3, STIL, BCL3, RPRD1B, CKAP2, MOBP, CCNB2, KLRD1, SV2C, CCR1, TMEM119, ODAD4, KCNJ12, PENK, GCNT1, STK39, MRPL11, ACOXL, BCORL1, LAIR1, CCBE1, KIF22, CDC6, MAD2L1, CDK1, PRC1, ADAM8, MFAP3L
Column: DataSheet1.xlsx-up_genes_after_TF_pertrubation-Unnamed_3
Caption: Click here for additional data file

Genes (230): PPIH, SAMD3, ZNF512, DHRS7C, PLXDC1, KHDRBS2, PLXNC1, ELL2, CACNA1A, RGS22, FGFR3, SLC38A8, UBE2R2, ITPK1, ARHGAP29, AMZ1, NME5, DDIT4, CNKSR1, FASLG, GATA6, CD68, PEX3, SOAT2, GAS7, GUCY1A2, ZNF423, PCNX3, VPS13C, PARM1, CD27, CEP170B, MRGPRE, KLF10, L1CAM, ADRA1B, PLK2, FAM120A, GLRX, ESYT3, CILK1, FUT1, IL2RA, PERP, CMKLR1, NSMCE3, SPOCK3, ACKR3, HIGD2A, TSPAN6, P2RY1, RNASE2, RGS1, MAP2K6, BTC, BMP6, CD38, MUCL3, HAVCR2, ARPC2, CRYBG2, CHRNE, RUFY1, UBE2S, RNF144A, NCKAP1L, MEIOB, MUC13, MYH13, TANGO2, CERS6, F10, GSDMD, CD226, ARMC7, KAZN, PLP2, SLC15A2, STMN2, IL1RN, S100A6, NDRG1, LGALS3, P2RY13, GGT1, HDX, LINGO4, SCYL3, LILRB4, ABHD12B, SLC16A5, MUC20, TNFSF14, PLCD1, XCL1, AIM2, NRARP, ADAMTS4, LIMD1, ZNF559-ZNF177, SEC16A, USP1, RASGEF1A, NMNAT2, BACE1, IFIT3, INKA2, LRRC75A, NR1D2, CNTN3, DYDC1, KLHL31, GZMA, ABCF1, LRRN2, TNFRSF8, HIC1, ANKS3, STX2, OAS3, AXIN2, MOB4, SH3YL1, KLF8, SEMA7A, CD160, ID4, IMMP2L, ITGAD, SORBS3, S100G, EPPIN, TAPBPL, KASH5, CTTNBP2, PHYHD1, H2AC15, SLC52A3, IL21R, FGR, PCCB, GPR35, TRIB1, TNFRSF13C, TRIM9, TMEM70, SIT1, APEX2, ANXA5, HDC, GDPD2, CISH, B3GALT1, LMBR1L, ALKBH5, CRMP1, ICAM1, POC5, COL10A1, TBC1D2, MYT1, CDKN1B, IL22, CD99L2, IL17RE, TBP, WFDC8, TNFRSF9, STOX1, ADGRG1, MRPL51, ABCB9, FMO1, ANXA1, APLN, PHYHIP, IL7, ZNF250, GAS1, CRISP2, NDUFS8, RNF126, RFTN1, ZBTB42, KISS1R, CYB5R5, SNAI3, MSMO1, TPPP3, CYP51A1, ADRB3, NIPSNAP2, TAOK2, S1PR5, INO80C, DNAH2, RAB34, MDM4, KCNH6, KIFAP3, MBOAT1, TAS2R31, IGSF11, PRDX1, KIF3A, CD72, NIBAN2, HYCC1, PLA2G12B, MYH7, HEXA, ILK, LMO2, CYP11A1, EYA2, SRBD1, KCNN4, HENMT1, KLRB1, TYW1, SNED1, ACSF3, ENTPD4, HPCA, HDHD5, DAPK2, SLC24A3, TUBB4A, SDHAF2, KLF12
Column: DataSheet1.xlsx-up_genes_after_TF_pertrubation-Unnamed_4
Caption: Click here for additional data file

Genes (208): PDE1B, COPZ2, ATP1B4, KLHL26, RCAN1, TRHDE, TMED2, FOXK1, FFAR4, MEGF10, PPP1R16B, SLC1A5, NDUFA5, MDH1, KLF15, MYOZ3, PSMA8, CABP7, BTN1A1, ARAP2, MUTYH, STMN2, FLYWCH2, SELENOV, TFDP2, ITGB8, MORN4, DNAJB7, AP5M1, MARK2, AOC3, CYP3A7, ARG1, TEKT1, AHI1, KLHL10, NECAB1, LMAN2, ZFP36L1, IGFBP2, TMIE, TPH2, NKX3-2, AIFM1, AURKA, RNF133, DBX1, RBM38, MED6, CFAP53, TGM2, RING1, FAT1, TAF11, OLFML2A, CTH, RBM46, NDUFB3, ZBTB22, CHPF, RCBTB2, SEC14L4, UXS1, ARHGAP19, RASGRF2, PRKG1, SPIN4, MARK4, FAM170A, ARL1, SLC22A3, RIPK1, MED28, ETS1, KCTD11, MDGA1, SP3, LRRTM4, GREB1, PIAS1, PYCR1, RPL21, KLHL7, LRP3, TGIF2, RRM1, RAD23B, IRAK1BP1, HRAS, RGS6, LIX1, RIMKLA, HMCES, INTS1, ZNF236, MYRIP, TECRL, UNC5D, UBE2S, SLC25A14, NT5C1B, ADAMTS15, GTF2F1, SLC7A3, IFT74, CCDC166, PDCD1, CHRNB4, ASB9, THUMPD3, AJAP1, DAPP1, SULT2B1, HOMER2, ADM2, MRPS24, TEKT4, ATRAID, CNIH1, EGLN2, PLCB2, NDUFA9, FADS3, CACNG1, CIAO1, SLC6A13, TMEM86B, DSP, LRRC61, TNFRSF11B, UGP2, VIRMA, CDC42EP1, MTARC2, AGO1, HSPA12B, SCUBE1, USP2, RILPL1, ANXA11, RAMP2, BCL2L15, QTMAN, ADAM7, CATSPERZ, CTRB2, TLE3, ABCG2, AAK1, GBP6, ZFAND3, GLRX2, OR11H4, SLC39A10, MAP10, INPP5B, ISYNA1, MAP3K9, SAV1, SMG1, PTK7, DLX1, SMARCD3, ALDOC, ORC5, ARID1B, VASN, RB1CC1, KRT83, CAPN5, MAPK14, ZBED5, ABLIM3, MAPT, AP4E1, N4BP2L2, NTNG2, ADGRG1, ZC3H12A, ATP8B4, LACTB, CDCA7, SPRED2, CLEC14A, PFN3, TNFSF8, YPEL1, PPM1E, BARX1, PLEKHG5, SLC3A1, SELE, MKKS, CCN4, LAMP1, MND1, DPT, RNF152, TM2D1, ZNF184, NEIL1, TRAPPC11, SHF, STK25, RANBP3L, INSIG2, PROP1, FGF12
Column: DataSheet1.xlsx-up_genes_after_TF_pertrubation-Unnamed_5
Caption: Click here for additional data file

Genes (164): SLC4A4, ANKRD30B, MATN2, RGS5, CACNA2D1, OTUD1, PLLP, HHIP, PSG4, SLIT2, LONRF2, SGK1, CDS1, ZNF365, HSD3B1, TMEM51, GPR137C, OVOL2, TFEB, PON3, INHBA, SAMSN1, ENPP4, DAW1, PTPN3, RCAN2, TMEM38A, ARHGEF5, BMP5, HSPB8, SLC27A2, CXCL16, ZNF385B, TSPAN13, JAG2, HKDC1, LIPG, CDH1, RHOD, DHRS3, MMP12, RGS4, VGLL3, WT1, SLC12A8, GLIS3, FOXC1, JUP, HTR1D, MAOA, RNF182, PSG1, PTGES, RASSF2, ZDHHC9, CLIC5, IL1A, ZNF641, SLC47A1, ABCG2, MISP, CTAGE9, RFESD, NPPB, ENTPD3, LYPD1, CHRDL1, GBP2, GSTM4, LYPD6B, TCN1, PPL, PSG7, DPP4, MYO10, PAPPA, TPD52L1, STAT4, RETREG1, CA2, LSR, ITGA2, GSTM1, DACT2, DNER, CST6, FAM174B, TMEM45B, CCL26, PRSS16, MPZL2, TNIK, LPAR2, TMEM40, JCAD, MMP1, EEF1A2, VLDLR, F11R, GRAMD1B, DUSP2, RASGRP1, LPL, RAB9B, COL4A5, EFNA1, SLCO2A1, MMP3, PSG9, NUP210, EDN2, CLCN5, KRT34, ALDH1A3, TIMP4, AK5, TNFRSF11B, SCG2, TMEM139, PSG6, SPINT1, IFI27, PSTPIP2, SLC44A1, FAM184B, ZNF165, SMKR1, HEY1, PRND, LOXL1, EPCAM, LACC1, KRT14, HMCN1, TRIM29, CHMP4C, GSTM2, GPR87, CYP24A1, EVA1C, GASK1B, GDPD5, TEX2, DMKN, MLLT11, LAMC2, PSG5, PSG3, ZG16B, TMC5, PRSS3, MOXD1, LUM, MAL2, KLHL24, MARVELD2, LYPD6, CXADR, ENOX1, DIRAS3, DOCK11, ERMP1, DEPDC7, TNFAIP3
Column: DataSheet1.xlsx-up_genes_after_TF_pertrubation-Unnamed_6
Caption: Click here for additional data file

Genes (198): PSMD3, NDUFB4, SIT1, SERPINA12, RPRML, CHRM3, SFXN1, GPR20, MBLAC1, FAM170A, S100A4, CREBZF, EXOC3L4, ROS1, DNAAF19, CLSPN, SPATA4, CELA2A, PARS2, CHRD, CENPT, ERP44, ARMC2, SGO1, VWF, PSMA7, MCEE, PLD4, WBP4, CIDEB, LAG3, KLHL22, LAMTOR3, ANKRD31, LONP1, MRFAP1, OR10A4, TRPA1, FOXO3, VPS25, GALR2, AKT1S1, SLBP, CHD2, CYP4F8, GAS2L3, CYP26A1, DRD3, SNX7, SLC27A2, RAPGEF2, RPS13, PEX7, LTB4R2, TAF6L, BCLAF1, CAB39, PABPC1L, TCAIM, PHF23, BRPF1, POU3F3, GJA1, IGF2, F10, GALNT9, BDKRB1, ZNF598, EIF3M, TOMM34, SYCP3, MYH2, NSUN2, SUPT5H, WLS, P2RX5, HAUS3, OR10J5, VRK3, GDF5, ITPKA, TP53TG5, CALU, LPXN, TRIM65, TIPARP, ZBTB32, SSH2, APLN, DCST1, SERPINB7, PINK1, PA2G4, LRRFIP1, TMEM91, LAMB3, CABIN1, TRIM54, MANF, CEP170, HMG20B, RRAS, CCDC14, TAS1R3, NUDCD2, FOLR1, CRYGA, SPX, VEGFA, TBCEL, SHF, STRA6, INO80C, VGLL1, TSGA13, FAM217A, POFUT4, SIRT3, RTN4, ATP1A2, CNNM4, BZW2, CSDE1, RHOQ, TPRKB, YAE1, FBXL8, ELP5, PTPN23, AHCY, TNFSF8, CCDC167, LRCH4, EIF3K, MCM7, PCNA, BCL3, GTF2H1, EEIG1, SP1, POU2F3, RPS23, COPS5, PCDHB4, AMBN, SLCO1C1, KIF7, EPS8L3, TFCP2, UBD, TMEM14C, ANKRD7, MAST4, SCNN1A, G6PC2, MTERF2, CFP, MRPL36, GK5, SLC25A41, ANXA7, FAM221B, CTDNEP1, IL12RB2, CGGBP1, CYTH1, FBLIM1, SIN3A, ALOX15, TCP1, PON2, PPM1H, PLEKHO2, BRD10, TRPM5, SCAND1, SUMF1, ZZEF1, BCL9L, DCC, SCN11A, SLC35B1, GABRA5, CIAO3, CYP39A1, SFR1, SFSWAP, CYB561A3, NUDT17, RWDD1, SCN4A, METTL21A, ITLN1, LGI2, CEP63, TCP11X2, UBA2, PCSK6
Column: DataSheet1.xlsx-up_genes_after_TF_pertrubation-Unnamed_7
Caption: Click here for additional data file

Genes (233): PRPF39, TMEM217, TULP1, TOP3B, NELFB, P2RY2, FOXJ3, ERBB2, MUC15, RETNLB, NHERF1, SDC4, IGBP1, TMF1, RNF180, CLDN8, HDAC8, GINS4, CCDC175, POMC, EREG, FHAD1, PHYHIP, PANK1, ENDOD1, AKR1E2, KRT84, NUDT19, ATP1B4, PAX4, PTPN11, MGRN1, KLHDC8A, HINT1, ACTA1, LBP, ARHGAP31, SCN7A, DDAH1, NR1H4, FH, TRIM42, CFAP184, TSPAN1, VPS18, CEP126, SLC39A8, PIAS3, WSB2, CHRM4, IP6K1, SUOX, RPS16, PPA2, PTBP1, SCN11A, CLDN2, BDNF, TTC36, CLCA2, JAKMIP3, TMEM117, FABP6, MCTP1, RXFP1, PPFIBP2, XKR5, PNN, ILDR1, LMF2, CHSY1, ALOX12B, ATIC, TRAPPC9, HOXB6, RANBP17, MGAM, ADIPOQ, NOD1, GSDME, SCD, SIRPB1, PLP1, MTMR12, FGF20, CYB561, ELFN1, RBSN, LTB, SH3BP5L, FGF19, SORCS2, TMEM213, MAPK12, P3H1, LRIT2, ARHGAP22, UBTF, ADAM18, BPIFA3, PGK2, UCHL5, MBD4, PRSS36, PSORS1C2, MEP1A, FCHO2, SYTL1, EFEMP1, DGKK, SNED1, SLC5A8, ISG20L2, ANKRD12, TRIP10, SLC6A14, BHMT2, MRRF, HORMAD1, UCN, BRINP3, DYDC1, HOXD1, ATP1A4, MGAT4C, ACIN1, TMPRSS11E, ARMC9, YRDC, TPD52L2, CCDC97, MC2R, PSMC3IP, NETO1, GBGT1, ESPN, ANKRD45, SLC1A1, ADGRG2, ADAMTS7, IRGQ, EMILIN2, RHPN2, NDUFB7, KIAA1549L, RNF40, ASPSCR1, LIPC, SPOCK3, MYH8, ANKRD37, SLC51B, LPCAT4, HDC, XRCC3, MPEG1, UBE2L3, SASH3, TMIGD1, FYRD1, TMEM252, NR0B2, RPA1, PLA2G4C, CYP4X1, HAO2, SLC10A2, NDUFA2, ZDHHC19, BPNT2, SAA1, NOS2, LYPD4, SMARCA5, PALM, MAPK4, TNR, TAT, CCDC158, FAM151A, S100G, SMC2, ENKD1, RAB19, ZCCHC18, IL6, CDC73, CPSF1, MCF2, AGAP1, UCP1, SENP1, ARHGDIA, GTF2H4, ANKUB1, CBR3, ZFP36L1, IPO7, AHSA1, ARID1B, KHDC4, BAAT, HOXA9, LRRC24, E2F4, DNAJC8, BTBD7, CHID1, HOXB9, USP3, CFD, LRRC4B, FSHB, DUOXA2, TAF5L, DCUN1D1, ARHGAP42, NFXL1, MBOAT1, MAPK14, RLBP1, TPH2, MYLK2, FOXRED2, TRIM31, GSDMC, UBE2M, PRR11, TMEM121, UBE2E3, CYB5R2, SLC34A2, CMIP
Column: DataSheet1.xlsx-up_genes_after_TF_pertrubation-Unnamed_8
Caption: Click here for additional data file

Genes (261): DZIP1, MAPK4, CHST6, DRC9, SPINK4, CTSK, CDC42BPA, GLT6D1, MYH10, CA3, NOX1, PENK, ALDH1B1, ALDH1A1, ZBTB42, BBS2, PPY, POLR2G, SIMC1, TMEM196, NEU1, SV2B, CCDC60, PXYLP1, NEIL2, KDM4C, SEMA3C, TFDP1, FAM81A, RAI2, LGI1, CRELD1, CYP2U1, PCGF5, RNF152, LAT2, PTS, BLOC1S1, SCD, ANO5, MYOT, ENPEP, RBP3, NCOA2, TAFA2, KLK5, DNAJC10, HELZ, ASGR1, NXPH3, IGSF1, PCSK6, KXD1, DNA2, CASQ1, CYFIP2, PRLHR, ATP8A2, MAN2A2, ADIPOQ, CAPG, RNF216, MAN2B1, TRIM54, FZD8, MYH7, BTBD1, BAIAP2L1, IL6ST, HLCS, GPR158, PSMB10, TRAF3, ATOH1, SIX4, ACTA1, TMC7, MYL9, PSMA1, PRKCQ, PFDN2, TGM2, PRKRIP1, ACTA2, MS4A5, FBXO46, CNMD, OAS2, ABCA5, GAD2, PTX4, HCN1, RHOD, TIMP3, SACK1A, CHRM3, SELENOT, CCDC184, VEGFD, SCN4B, SMARCC2, SIPA1L1, OCEL1, CCNJ, CCDC8, MGARP, GGH, PANK2, GPRASP3, CEP126, KIF3B, TRDMT1, NEB, NOS1, NPC1, TCHHL1, DNMBP, NXPH1, POLR3H, TMEM179, DNAJB1, ITIH5, SIGLEC8, PCK1, TIMP4, PEX10, NRG4, ZNF316, THBS3, TBPL2, FHL1, GABRA3, MYOM1, MAP1B, CLEC4E, TTI1, MAP1A, N4BP2L2, DGCR2, KRTAP4-9, TNNT1, JPH4, KLHL1, KIF26B, SNAP91, PKIG, GRIA3, DOK5, PEDS1, EPN3, INMT, MED18, FLACC1, P2RX1, IFIT2, CCDC68, NELL2, LAG3, ZC3H12C, LEP, PSMB9, BMP5, MSMO1, RER1, HERC6, GYG1, CEP97, MPZL2, ANXA9, CD59, KAT6A, TNFRSF10A, FMO2, NNAT, CYP2E1, KCNJ11, KIAA1549L, RXFP1, GCNT1, FSTL4, NSA2, SLAIN1, ANO3, GOLGB1, TLCD4, MEF2D, PFN2, GRK5, SLC7A1, ZC3HAV1, HDDC2, PDGFD, OR2K2, ARHGAP5, SFTPC, FKBP7, MRPS35, GFRAL, TGFB2, AGMO, TBX15, GPR83, IER5, PTGFR, SLIT2, PLA2G4E, KPNA2, UBE2H, ARRDC3, LBP, KIAA1143, PAX3, MPP7, TP63, MYLK4, ATAD2B, PDCD1, CACNG5, FAM20C, OSTN, RGS16, ARL14EP, OSBPL6, SMIM15, TDRD1, ASPNAT, CDS2, P3H2, IGF2BP2, RGS6, MTX2, TSPAN8, NHERF4, IFIT3, GSTA3, CPS1, TADA2B, CCN2, PXMP2, NHS, SCYL3, RPH3A, DLG2, ABCA3, RPS6KA2, RESF1, UNKL, ANGPTL7, UCHL1, UFC1, UBE2S, ARL8A, ATP5PO, MYBPC1, SLC15A2, ANKRD45, MEFV, ARSG, TFAP2B, TGM1, GABRG2
Column: DataSheet1.xlsx-up_genes_after_TF_pertrubation-Unnamed_9
Caption: Click here for additional data file

Genes (217): MAP2K2, EGFL6, ZFYVE9, ZFP36, ANKEF1, LTN1, RGS14, SEPTIN10, NUPR1, RETN, CCDC174, UCHL1, MGAT4A, CTH, USP11, S100A14, COX14, OSR2, CELSR1, CHST13, EFTUD2, HIBCH, LANCL1, TCF7L1, OLFML2A, CHAC1, ATP2B4, UBQLN1, TAS1R3, OTOGL, CALML3, IFNGR1, SAFB2, PILRB, PAIP1, TIFA, PCGF6, IPO5, LARP4B, PSMD11, TLE5, PTGER4, CDH17, SDR42E1, GNPDA2, CTNND1, FBXO34, PAQR5, PRKCQ, PCTP, ADH1C, RNF43, UBTD2, GIMAP4, GULP1, GPR34, SETD5, GRIA2, LRRC41, TRIB3, LRRC8E, RHPN1, TTC24, MKNK1, DNTT, TSPAN3, ANO10, DESI2, PDE7B, FZD6, PLA2G4A, ADAD2, ACTN1, SCARF2, CAMK2B, DLGAP3, EIF2AK1, HERPUD2, TRIM50, IFI30, RYR2, GPR65, GPT2, LDLRAD3, LRPAP1, SHLD2, TUBB, GDPD1, HEMGN, SLAMF9, APBB2, SRR, PFDN5, LHFPL1, LRRC8D, STOX2, ICAM5, DAB2, SCRN2, LTA, CHST8, INSL6, CD82, PLA2G12B, OR13D1, EPB41, RPS6KA6, CSNK2B, PDS5B, WDR72, OGFOD1, MAGED1, TUBA1A, SNX10, GMPPA, BUB3, MORC2, DRAM1, TNFRSF19, DYRK4, MAP3K4, TRAPPC3L, NUP160, MEF2C, ZNF518A, PMM2, CLYBL, CCND1, SERPINB5, ACTR1B, CDHR3, ARL10, ARHGAP5, ZNF831, CCR5, SLC25A13, GAREM1, NSG2, ARHGAP17, CPA2, PCDH11X, SLC4A4, LIX1L, MCMBP, ZDHHC24, NEK9, PPL, CKB, TYROBP, ELOVL4, UACA, NT5E, PLA2G7, TOP2A, KCNS1, CCR2, TWIST1, TOR3A, EGR1, P2RY12, TMEM47, LMAN1, FOXS1, PSMC2, RTN1, TSSC4, ARHGAP12, MAP2K5, NMRK1, ZNF318, CENPB, CYYR1, DUS1L, ATP6V1G1, ATP6AP2, CYLD, SERPINB1, H2BC1, KARS1, PYM1, GNA14, TRIM32, CPLX1, CLPX, MYH10, P2RY13, GABRR3, SLAMF7, AKR1E2, UFC1, OLIG3, WIPI1, TEAD1, SUPT3H, BMP1, RRM1, IGF1, PORCN, ACY3, LIPT2, NFYC, TRIM71, PPARGC1A, SLC6A9, PABPC1L2A, IMPDH2, SLC15A3, KAT5, TLR7, CAPSL, GLRB, NCS1, ARHGAP18, AKR1C3, MVP, RAB14, BTLA
Column: DataSheet1.xlsx-up_genes_after_TF_pertrubation-Unnamed_10
Caption: Click here for additional data file

Genes (240): RCAN2, S100A3, CD82, CDIP1, CCN2, RSAD2, NCKAP5, OPTN, PLAU, DNAH9, LYZ, SLC22A13, CLIP2, NNMT, ZCCHC24, IGLON5, DUSP10, COL15A1, TNKS, FBXL13, RHOJ, MMP7, EDNRA, SAXO4, ZNF493, YPEL5, LIPG, CYP1A1, IFT46, FN1, KIF21B, AMIGO2, FAM153A, GBP1, GIMAP2, CXXC4, ANKRD2, CCDC80, USP51, PCDHB10, VCAM1, RFX4, CYS1, PGAM1, COL4A1, NEUROD1, ATP6V0A1, ZNF610, ABO, SLFN5, MAOB, SYNC, NTN4, ZFP69B, JUP, FBLIM1, PLK2, PCDHB14, LRRC17, CNIH3, DNAH1, TSPAN17, LY96, MXRA5, SERPINE1, ZNF560, ELAVL2, SGO1, CMPK2, MVP, MEOX1, IGFBP3, GNAQ, KRT75, COL5A3, GLIPR1, CXCL1, TMEM255A, FBN1, TMEM87B, CTXND1, SAMD9L, MN1, MUC15, MMP10, NUCB2, BNIP3L, TSPAN18, P2RX1, HCRTR1, MIXL1, CTHRC1, SHD, SLC16A11, PAK5, B4GALT1, ZNF230, KRTAP5-2, TGFB1I1, GJB2, PHLDA1, RNF31, ITPRID1, DUSP6, ARFGAP3, SHC4, AGBL5, HAS2, HMCN1, GPR150, PRSS23, COL5A1, MTAP, ITIH5, FOXD1, ECM1, ABAT, ZNF208, OLFML3, DOK5, LAMB3, ZNF644, SIGLEC15, FILIP1L, USP49, SIRPD, HYAL4, LOX, NHLH1, CXCL11, LAMC1, SAT1, MYH1, SLC2A10, RNASE4, CPQ, GASK1B, FREM2, GPR137C, BOLA1, HINT3, PLSCR4, SNAI2, WNT5A, H2AZ2, SQOR, DDAH2, SELENOM, MAMDC2, HSP90AA1, ATP2B4, LTBP2, HSD17B7, CSRP1, PLXNC1, CPA4, ZNF329, VSIG1, KCNJ15, RSPH4A, RLN3, ZNF268, TP53INP2, KIR3DL1, RRAS, ATG16L2, XG, MMP9, ZNF229, WIPI1, HLA-DRB4, H2AC6, COL1A1, SCG2, CCT6B, COL6A2, GAPDH, TENM2, CSPG4, IGDCC4, MATN2, CD6, COPZ1, TNFSF10, EVI2A, IL4I1, CAMK2G, JAG1, SPINT1, MAPK8IP2, INHBA, AFAP1L2, NFKBIZ, ANKRD13D, IL6, SLC17A1, CH25H, FAM114A1, KLHL15, CTSB, PRICKLE2, EGR4, CCL5, KIF25, PPP1R18, SRCIN1, LILRA5, PTGS2, MAP3K7CL, SSH2, LIF, IGFBP7, CD2BP2, LRRN3, GBP3, EPB42, CILK1, EFEMP2, MAGED2, SPOCD1, CAVIN3, CCL2, PCDHB15, ARHGEF7, TRPC5, TNFSF4, SLC46A3, KRT14, MTOR, NHSL2, DPEP1, DDI1, TXNDC2, TNFAIP3, CXCL10, ATL1, MICAL1, TAS2R38, CXCL8, LBH
Column: DataSheet1.xlsx-up_genes_after_TF_pertrubation-Unnamed_11
Caption: Click here for additional data file

Paper: PMC9301135 (part 5 of 7)
